Paper: PMC6049873
Gene lists read by software from the paper's tables and supplementary files (Rummagene). Names were converted to human gene symbols, whatever the organism studied; row order is not kept.

Column: oncotarget-09-29601.nxml--a_Symbol
Caption: and with expression levels significantly correlated with patient survival. We identified six genes (Table **4**)  Candidate genes identified as potentially mediating the function of LMO1 in lung cancerGNG4NCAPGSPC25TTKASPMKIF2C
Genes (6): ASPM GNG4 KIF2C NCAPG SPC25 TTK
